Gene lists read by software from the paper's tables and supplementary files (Rummagene). Names were converted to human gene symbols, whatever the organism studied; row order is not kept.

Genes (1604): AADACL2 AADACL4 AANAT AARD ABCB8 ABCC10 ABCD3 ABHD13 ABHD16B ABHD4 ABRACL ABRAXAS2 ACAD10 ACCSL ACE ACKR5 ACO1 ACOT11 ACSF3 ACSM4 ACSM5 ACTL6A ACTL7A ACTN2 ACTN3 ACTR3B ACTRT2 ACVR1B ACVR2A ADAM18 ADAM28 ADAMTS14 ADARB1 ADCK2 ADCYAP1 ADGRB1 ADGRB3 ADGRE5 ADPRM ADSL AEBP1 AGAP6 AGPS AHR AKAP19 AKR1B10 AKR1C1 AKR1C3 AKR1D1 ALDH1B1 ALDH2 ALDH3B1 ALDOA ALPP AMD1 AMOTL1 AMZ2 ANGPTL8 ANKRD12 ANKRD18B ANKRD33 ANKRD33B ANKRD37 ANKRD49 ANKRD6 ANKRD62 ANKS4B ANP32B ANTKMT ANTXRL ANXA1 AP1M1 AP2A2 AP3M2 AP5M1 APBA2 APCDD1 APLF APOC1 AQP1 ARAF AREG ARFGEF3 ARHGAP23 ARHGAP28 ARHGAP33 ARHGAP36 ARHGAP45 ARHGEF12 ARID1A ARID1B ARID2 ARID3A ARID5B ARK2N ARL4D ARL8B ARMC10 ARMC12 ARMC3 ARMH1 ARNT2 ARRDC2 ASB1 ASB16 ASH2L ASIC1 ASIC4 ASL ASXL1 ATAD5 ATCAY ATF3 ATF7IP2 ATIC ATP1A2 ATP5F1D ATP6AP2 ATP6V0A1 ATP6V1C1 ATP8A2 ATRN ATXN10 ATXN7L3B AVPR2 B3GALT6 B3GNT5 B4GALNT3 B4GALNT4 BAG3 BAHCC1 BANP BBS5 BCL3 BDP1 BEST1 BEX4 BFAR BHLHA15 BHLHA9 BHLHE40 BHMT2 BICD1 BIRC2 BLOC1S3 BLZF1 BMERB1 BMP2K BMP6 BMS1 BOD1L2 BRDT BRI3 BRPF3 BRSK1 BUB1B C11orf58 C19orf44 C1QTNF1 C1orf115 C1orf226 C1orf53 C20orf144 C5AR1 C5orf47 C5orf52 C5orf58 C6orf141 C6orf58 C6orf89 C8orf33 C9orf43 CA13 CA3 CA4 CA6 CA7 CABP1 CACNA1D CACNA1H CACNG3 CADM3 CALM3 CAMSAP2 CAPN11 CAPN7 CAPRIN1 CAPZA1 CAPZA2 CARD6 CASC3 CAST CAT CBFA2T2 CBY1 CCDC120 CCDC150 CCDC174 CCDC196 CCDC88B CCDC9 CCDC91 CCL18 CCL2 CCL25 CCN1 CCN4 CCN6 CCSER2 CCT5 CCT6A CD109 CD2AP CD3E CD46 CD55 CD82 CD83 CDC14A CDC42EP1 CDC7 CDCA7 CDHR3 CDIN1 CDK10 CDK13 CDK15 CDKL5 CDKN2C CDT1 CDYL CEACAM16 CEACAM18 CEBPG CECR2 CEL CELA3B CELF5 CELSR2 CENPA CENPF CENPP CENPQ CENPW CEP250 CEP295 CEP44 CEP57 CES2 CETN1 CFAP100 CFAP144 CFAP161 CFAP263 CFAP36 CFH CFTR CHCHD7 CHCT1 CHD7 CHI3L2 CHMP4C CHMP6 CHRAC1 CHRM2 CHST2 CHST3 CHURC1 CIMAP1C CIMIP2C CIRBP CISD1 CKLF CLCN3 CLCN6 CLCNKA CLDN10 CLDN25 CLK3 CLN8 CLP1 CLVS1 CMIP CMPK1 CMTR1 CNEP1R1 CNIH3 CNNM3 CNOT10 CNOT2 CNOT6 CNOT8 CNST CNTN5 CNTN6 CNTNAP1 CNTNAP4 CNTRL COASY COCH COG2 COL15A1 COL18A1 COL19A1 COLGALT1 COMMD1 COMT COPG1 COPZ1 COQ4 COX7C COXFA4L3 CPA2 CPD CPEB2 CPEB4 CPQ CPSF2 CPXCR1 CR1L CRB2 CREB3L1 CRHBP CRISPLD2 CROCC CRY2 CRYBA1 CRYBA4 CSDC2 CSE1L CSNK1G3 CSPP1 CSTF1 CTDSP1 CTDSPL CTIF CTNNA1 CTNNA2 CTNNB1 CTPS1 CTRC CTU2 CYB5B CYP1A2 D2HGDH DAAM2 DAO DAPL1 DARS2 DAZAP1 DCAF6 DCAF8L2 DCP2 DCUN1D4 DDIAS DDIT4 DDX10 DDX27 DDX42 DEFB108B DEFB109B DEFB135 DENND3 DENR DES DESI2 DFFB DGAT2 DGCR6 DGKZ DHRS9 DHTKD1 DHX40 DIO1 DIPK1B DLD DMAC2L DMRTB1 DMTF1 DNAAF1 DNAH8 DNAJA4 DNAJB11 DNAJB5 DNAJB9 DNM1 DNM1L DNMT3B DNTTIP1 DOLPP1 DPEP1 DPY19L4 DPYSL2 DRC7 DTL DUS2 DUSP19 DUSP21 DYNC1I2 DYNC2I1 DYNC2LI1 DYNLL2 ECHDC3 EDARADD EED EEF2K EEIG2 EFCAB13 EFCAB3 EFCAB5 EFHC1 EFR3A EGFLAM EHBP1 EHBP1L1 EHD2 EHD3 EHF EI24 EIF1 EIF2B2 EIF4A2 EIF5AL1 ELAPOR1 ELMOD3 ELN ELP3 EMC2 EMID1 EMILIN2 EML6 EN2 ENDOV ENPP4 ENTPD1 EPAS1 EPB41 EPB41L5 EPC2 EPCAM EPHB6 EPN1 EPO ERCC6L2 ERGIC1 ERI1 ERICH5 ERMAP ERVV-1 ESRP1 ESRRB ETFRF1 ETNK1 EVL EXD2 EXOC4 EXOC6 EXOSC9 F2RL1 FABP5 FABP6 FAF2 FAM120A FAM170A FAM20B FAM216A FAM43A FAM47B FAM50B FAM76A FAN1 FANCE FAR2 FBLN2 FBRSL1 FBXO28 FBXO44 FBXO45 FBXW12 FCGR2B FCGRT FCHO1 FCSK FGB FGD2 FGF22 FGFR1OP2 FGFR4 FLRT1 FMNL2 FNDC3B FOS FOSB FOSL2 FOXK2 FOXN2 FOXO6 FOXP2 FSCN1 FTO FUBP3 FUT2 FXYD3 FYTTD1 FZD6 FZD7 FZR1 GABARAPL2 GABRQ GAL GALM GALNT10 GALNT11 GALNT12 GALNT5 GAPVD1 GARNL3 GAS2L1 GATA1 GATA4 GATA6 GATAD2A GDF15 GGNBP2 GGPS1 GID8 GINS3 GLP1R GLYATL1 GLYATL3 GM2A GMCL1 GMPR GMPS GNA11 GNB2 GNLY GOLGA8F GOSR2 GP1BB GPBP1 GPC6 GPD2 GPIHBP1 GPR107 GPR137B GPR142 GPR27 GPR35 GPR37L1 GPR39 GPSM1 GPT2 GPX4 GRAMD1B GRAP2 GRAPL GREB1L GRHL3 GRHPR GRINA GRK1 GRM7 GSDMD GSE1 GTF2I GTF2IRD1 GUCA1A GULP1 GXYLT2 GYPC GZMK H2AC13 H2AC20 H2BC26 H2BC5 H3C1 H3C3 H6PD HACD3 HAPSTR1 HAT1 HAUS1 HBP1 HBZ HCN2 HDAC11 HDAC6 HELLS HELT HEPHL1 HES1 HES3 HEXB HHAT HHIP HILPDA HK1 HMBS HMCN2 HMGN4 HMOX1 HMX3 HNRNPA1 HNRNPA3 HNRNPAB HNRNPM HOXD13 HPCAL1 HS3ST3B1 HSD17B6 HSDL2 HSF1 HSP90AB1 HTRA3 IARS2 IBA57 ICAM4 ID2 IFNGR2 IFT56 IFT81 IGFN1 IGSF23 IKBKB IKBKE IL10RA IL11RA IL13 IL19 IL1R1 IL3 IL31RA IL37 IL6R ILK IMPA2 INCENP ING3 INHBB INHBC INSM1 INTS3 IQGAP2 IRAK4 IRF5 IRX5 ITCH ITGA2 ITGB3 ITIH2 ITPKC ITPR1 ITPRID2 ITPRIPL2 IYD IZUMO1R IZUMO4 JADE1 JARID2 JKAMP KANK1 KAT7 KATNAL2 KAZN KCNAB2 KCNB2 KCND2 KCNJ3 KCNJ9 KCNN2 KCNQ5 KCNU1 KCTD20 KDM1A KDM1B KDM3A KHDC3L KHDRBS1 KIAA0232 KIAA0513 KIAA1549L KIAA1614 KIAA1671 KIF22 KIF26B KIF2A KIRREL1 KISS1R KIT KIZ KLC3 KLF17 KLF2 KLF3 KLHDC10 KLHDC9 KLHL17 KMT2A KMT2E KNG1 KNTC1 KPNA2 KRT18 KRTAP4-7 KSR1 KXD1 KYNU L3MBTL3 LAMC3 LARS2 LBH LCOR LDAF1 LDLRAD2 LEKR1 LEPROTL1 LGALS7B LGALS9 LGALSL LHFPL3 LHFPL5 LHX1 LIMD1 LIMK1 LIN28A LIN28B LIX1L LMCD1 LMNA LNPEP LRGUK LRP1 LRP5 LRRC37B LRRC3B LRRC43 LRRC45 LRRC55 LRRC61 LRRC70 LRRC72 LRRN3 LSR LTBP1 LTBR LTV1 LUC7L2 LUC7L3 LYN LYPD6 LYPLAL1 LYRM1 LYRM7 LYZL1 MACF1 MACO1 MAD2L1BP MADCAM1 MAEL MAFF MAFK MAGI3 MAN2B2 MAP1LC3B2 MAP2K4 MAP3K1 MAP3K20 MAP3K4 MAPDA MAPK13 MAPK4 MAPKAPK2 MAPKBP1 MAPRE3 MARCHF6 MARCKS MARK1 MARK3 MAS1 MAST3 MBLAC1 MCF2L MCM2 MCMDC2 MCU MDH2 MDM4 MED21 MED30 MEI4 MERTK METAP1 METRN METRNL METTL14 METTL25B METTL9 MFF MGAT3 MGAT5 MIB1 MICAL2 MICOS10 MID1IP1 MIDN MIER1 MIIP MINDY4 MISFA MIXL1 MKLN1 MLH1 MLYCD MME MMP9 MOGAT2 MOSPD3 MOV10 MPND MRAP2 MRAS MRGBP MRPL15 MRPL35 MRPL40 MRPL45 MRPS22 MRRF MRTFB MS4A4A MSANTD3 MSH6 MTDH MTF2 MTFR1 MTHFD1L MTMR14 MTRR MYADM MYB MYC MYL12A MYL4 MYLIP MYO3B MYO7B MYO9B MYOZ3 MYRF NAA15 NAA20 NAB1 NACC1 NAGK NAPG NAT1 NAV1 NAXE NBPF15 NBPF3 NBPF6 NBPF8 NCAM2 NCBP1 NCBP2AS2 NCDN NCK1 NCLN NCOA3 NCOA7 NDC80 NDE1 NDST1 NDUFA1 NDUFA3 NDUFAF2 NDUFAF6 NDUFAF8 NDUFB10 NDUFB9 NDUFV2 NECAB1 NEDD4L NEK6 NEU3 NEURL1 NFATC1 NFATC3 NFE2L3 NFIA NFIC NFKBIB NHSL3 NKAIN3 NKD2 NME1-NME2 NNAT NNMT NNT NOCT NOL3 NOP53 NOP9 NOPCHAP1 NOS3 NOSTRIN NPEPPS NPY NPY4R NR1H2 NR2E1 NR2F2 NRF1 NRG3 NRK NRROS NRSN1 NRTN NRXN3 NSMCE2 NTAQ1 NTMT1 NUBP1 NUCB1 NUCB2 NUDT1 NUDT19 NUDT4 NUP205 NUTF2 NXPH3 NYAP1 OCIAD1 ODF1 OGFOD1 OGFOD2 OLFML2A ONECUT3 OOSP1 OOSP2 OPRM1 OR10H4 OR11H12 OR14C36 OR1J2 OR2B6 OR2C1 OR2F2 OR2T1 OR2Z1 OR4F17 OR51B6 OR56B4 OR5AC2 OR5AS1 OR6C76 OR7C2 OR8H3 OR9G1 ORC6 OSBPL6 OSBPL9 OSMR OSR2 OSTN OTOA OTUB1 OTUD3 OTUD6B OTULINL OTX1 OVOL1 OXR1 P2RX3 P2RY1 PACRG PADI4 PADI6 PAK2 PALM PALMD PAOX PAQR8 PARD6B PARP8 PCBP3 PCDHB2 PCDHGA1 PCK1 PCMT1 PCMTD2 PDCD6IP PDE12 PDE1B PDE3B PDE4A PDZRN4 PELI2 PEX3 PFDN4 PFKFB2 PGA3 PGBD2 PGBD4 PHACTR1 PHACTR4 PHF20L1 PHF24 PHLDB1 PHOSPHO2 PIAS4 PIERCE2 PIGB PIGV PIGX PIK3CG PIM1 PIPOX PKDCC PKN1 PLAAT1 PLAAT4 PLAU PLEK PLEKHF2 PLEKHG4B PLEKHH2 PLEKHO1 PLEKHO2 PLK5 PLPP4 PLS1 PLXNA1 PLXNC1 PNO1 POFUT1 POLR2K POM121L12 POMP POU2AF2 POU5F1B PPAN PPDPF PPHLN1 PPIA PPIF PPIG PPM1E PPME1 PPP1CB PPP1R16A PPP1R16B PPP2R2A PPP2R5A PPP2R5B PRAP1 PRDM1 PRDM8 PRDM9 PRDX6 PRELP PREX2 PRG4 PRH2 PRKAB1 PRMT2IP PROC PROCR PRR11 PRR5L PRRC1 PRRC2B PRRC2C PRSS16 PRSS35 PRSS41 PRTN3 PSCA PSEN2 PSMA8 PSMD14 PSMD9 PSMG2 PSMG4 PTBP1 PTCD3 PTCRA PTDSS1 PTGER4 PTGFRN PTMA PTPDC1 PTPN1 PTPRF PTPRG PTPRJ PTPRU PTPRZ1 PTTG1 PTX3 QPCT QRSL1 QSOX1 R3HCC1 RAB10 RAB11FIP3 RAB12 RAB19 RAB2A RAB31 RAB32 RAB37 RAB3IP RAB42 RAB4A RAB8A RAC1 RAD51AP1 RAD51C RAD9A RAD9B RAI14 RALB RALBP1 RALGAPB RAMP2 RAN RAP1B RAP1GAP2 RAP2B RAPGEF4 RASD2 RASSF10 RASSF4 RASSF8 RBBP8 RBM45 RBM5 RBM8A RBPMS RCL1 RCSD1 RDH12 REEP6 RELL2 REP15 RESF1 RFC5 RFPL4A RGS12 RGS20 RGS9BP RHBDD1 RHBDL3 RHOBTB2 RHOU RHPN1 RIBC1 RIBC2 RIF1 RIMS2 RINT1 RIOK1 RIPK2 RIPOR1 RLN3 RMI2 RND2 RNF125 RNF135 RNF144A RNF169 RNF180 RNF181 RNF182 RNF212B RNF217 RNF26 RNF32 RNF34 RNF8 RNFT2 ROM1 ROPN1L RPA1 RPL23A RPL27A RPL5 RPL7A RPN2 RPS15 RPS27A RPTOR RREB1 RRM2 RRP15 RSAD2 RSPH9 RTF2 RTN3 RUMY2 RUNDC3A RUNDC3B RUNX2 RXFP4 RXRA RYR2 RYR3 S100A9 S1PR3 S1PR4 SACK1D SACK1F SAE1 SAFB SAMD5 SAP30L SASH1 SBK1 SCAF8 SCAMP5 SCCPDH SCG3 SCGB1A1 SCX SDCCAG8 SEC14L1 SEC14L5 SELENON SELENOV SEMA4B SENP5 SEPTIN5 SEPTIN9 SERPINB5 SERPING1 SERPINH1 SET SETD1B SETMAR SGK3 SGPL1 SGSM1 SH2B2 SH2B3 SH3BGRL SH3RF2 SHBG SHLD1 SIM2 SIMC1 SIRT4 SIRT5 SKP2 SLAMF7 SLC11A1 SLC12A9 SLC14A1 SLC16A7 SLC1A3 SLC1A4 SLC22A1 SLC22A5 SLC25A15 SLC25A25 SLC25A33 SLC25A48 SLC26A11 SLC26A2 SLC30A5 SLC30A8 SLC32A1 SLC35A3 SLC35F3 SLC35G5 SLC37A1 SLC3A2 SLC44A1 SLC44A2 SLC48A1 SLC4A8 SLC51A SLC5A9 SLC67A1 SLC6A19 SLC9A6 SLC9A8 SLC9D1 SLCO2B1 SLF1 SLMAP SMAD3 SMAD6 SMOC2 SMPD2 SMTNL1 SND1 SNN SNRNP35 SNTG1 SNX15 SNX30 SNX9 SOFU1 SOX4 SP1 SP5 SPA17 SPACA1 SPACA4 SPACA5 SPATA12 SPATA17 SPATA3 SPATS1 SPEN SPHK1 SPHK2 SPINDOC SPINK4 SPINT2 SPMIP3 SPMIP8 SPOPL SPR SPTBN4 SPZ1 SREBF2 SRF SRP9 SRPK3 SRPRB SRRM2 SRSF3 SSBP4 SSMEM1 SSTR4 ST3GAL6 ST6GAL1 ST7 STAM STEAP3 STK11 STMN2 STON1-GTF2A1L STRA8 STRADB STT3B STUM STX11 STX4 STXBP5 SUB1 SUMO4 SYCP1 SYCP2L SYNGR4 SYNJ2 SYNPO SYT12 SYT8 SZRD1 TAF8 TAMALIN TANC2 TANGO6 TANK TAS1R1 TATDN3 TBC1D12 TBC1D13 TBC1D14 TBC1D22B TBL1X TBP TBXAS1 TCEA2 TCF12 TCF7 TCF7L1 TCP11L2 TDRD10 TDRD5 TECTA TEKT4 TEN1 TENM2 TENT4B TERF1 TERF2IP TET3 TFAP2D TGFB2 THEM6 THOC6 THRSP TIAM2 TIGAR TIPE1 TJP2 TJP3 TLE6 TLNRD1 TLX1 TMC1 TMC7 TMC8 TMCC2 TMCO6 TMEM106C TMEM120B TMEM126B TMEM135 TMEM138 TMEM151A TMEM178A TMEM181 TMEM182 TMEM191B TMEM191C TMEM198 TMEM212 TMEM213 TMEM214 TMEM219 TMEM247 TMEM255B TMEM50A TMEM70 TMEM80 TMEM94 TMEM97 TMEM98 TMPO TMPRSS12 TMPRSS4 TMPRSS9 TMTC3 TNFAIP3 TNFRSF14 TNFRSF17 TNFSF9 TNPO1 TOM1L1 TOP6BL TOR3A TP53TG3B TP63 TPBGL TPD52L1 TPM4 TRAPPC10 TRHDE TRHR TRIB1 TRIM24 TRIM38 TRIM41 TRIM48 TRIM67 TRIM71 TRIO TRIP10 TRMT10B TRNAU1AP TSEN2 TSHZ2 TSKU TSN TSPAN16 TSPAN18 TSPO2 TTC24 TTC27 TTC4 TUBA1C TUSC3 TWSG1 TXLNA TXNDC2 TYW2 UAP1L1 UBALD2 UBAP2L UBB UBE2A UBE2L3 UBE2QL1 UBFD1 UBN2 UBR2 UBR7 UFL1 UFM1 UGGT1 UHMK1 UHRF1 UNC50 UPF1 UPF3A UPP2 UQCC3 URI1 UROD USP14 USP15 USP21 USP35 USPL1 UST UTP23 UTRN VASH2 VAV1 VEGFA VEZT VIM VMAC VMP1 VN1R5 VPREB1 VPS13B VPS37D VRK1 VRK2 VSTM2B VTA1 VWA5B1 WASHC2C WDR18 WDR3 WDR37 WDR48 WDR7 WNK1 WNK2 WNT5B WRNIP1 WSB1 WSCD2 WTAP WWP1 WWP2 XCL1 XIRP2 XKR4 XKR7 XPNPEP3 XPO7 XRCC6 YJU2 YWHAH ZBED4 ZC3H12B ZC3H15 ZC3H18 ZCCHC17 ZCCHC9 ZDHHC14 ZDHHC17 ZDHHC4 ZFAND3 ZFHX4 ZFP41 ZFP91 ZFPM2 ZFYVE9 ZHX2 ZIC3 ZKSCAN3 ZKSCAN7 ZMIZ1 ZMYM1 ZNF143 ZNF165 ZNF273 ZNF276 ZNF277 ZNF283 ZNF30 ZNF324B ZNF341 ZNF354B ZNF474 ZNF487 ZNF511 ZNF580 ZNF592 ZNF595 ZNF609 ZNF627 ZNF662 ZNF678 ZNF707 ZNF804A ZNF81 ZNF830 ZNF831 ZNG1B ZNRF2 ZNRF4 ZSWIM4 ZYX
Column: 11658_2022_358_MOESM7_ESM.xlsx-K562-BP1-Symbol
Caption: to identify candidate downstream genes in leukemogenesis (Fig. 3i). RNA-Seq revealed a total of 22**7**  Additional file 7: Table S7. mRNA expression analyzed by RNA-seq in K562 cell after DLX7 overexpression (original data)

Genes (1587): AADAT AAK1 AARS2 ABCA1 ABCA12 ABCA2 ABCA8 ABCB11 ABCB4 ABCB9 ABCC4 ABHD3 ABL2 ABLIM2 ABO ABR ABRA ABTB2 ACBD6 ACER1 ACIN1 ACP5 ACSL6 ACTB ACTL9 ACTMAP ACTN1 ACTR3C ACVR1 ACVR1C ACY3 ADAM30 ADAMTS10 ADAMTS9 ADCY8 ADGRE2 ADGRF1 ADGRF3 ADGRL1 ADRB3 ADSS2 AFG3L2 AGMAT AGO2 AGPAT4 AGR3 AGRP AGTPBP1 AHCTF1 AHCY AHDC1 AHI1 AK3 AKIRIN2 AKR7A2 AKT3 AKTIP ALDH1A2 ALDH1L1 ALG8 ALK ALS2 ALX4 AMIGO2 AMMECR1L AMN1 ANAPC7 ANGEL1 ANGEL2 ANGPT1 ANGPTL1 ANGPTL2 ANGPTL5 ANK1 ANKRA2 ANKRD11 ANKRD27 ANKRD28 ANKRD30BL ANKRD45 ANKRD46 ANKRD55 ANKRD9 ANKS6 ANO8 ANTXR2 ANXA13 AP1M2 AP2S1 APBB3 APOD ARB2A ARF4 ARFIP2 ARHGAP12 ARHGAP18 ARHGAP39 ARHGEF3 ARRB1 ARRDC5 ARVCF ASAH1 ASAH2 ASAP1 ASCC1 ASCC3 ASF1B ASIC2 ASPH ASPN ATAD2 ATG5 ATL3 ATP13A3 ATP13A5 ATP2B1 ATP4B ATP5F1A ATP5F1E ATP5MC3 ATP6V1H ATP8B4 ATPSCKMT ATXN7L1 AURKA AVEN AZIN1 B3GALNT1 B3GALT2 B4GALT1 B4GALT6 BAG1 BAIAP2L2 BARX1 BATF2 BATF3 BAZ2B BBC3 BCAP31 BCHE BCL2A1 BCL7B BCOR BDH1 BEGAIN BEND2 BHLHE41 BID BLVRB BMF BMP5 BNIP5 BOD1 BPNT1 BPNT2 BRAP BRWD1 BSX BTG1 C11orf24 C11orf98 C12orf76 C16orf54 C17orf58 C17orf75 C19orf12 C1D C1GALT1C1L C1orf116 C1orf159 C20orf203 C22orf31 C5orf63 C6orf52 C8orf82 C9orf78 CA10 CA8 CACNA1A CACNA2D2 CACNB4 CACTIN CAGE1 CALB1 CALHM1 CALHM3 CALM2 CALY CAMKK2 CAPN8 CAPS2 CAPSL CARD10 CASP3 CATSPERT CAVIN1 CAVIN2 CBARP CBFA2T3 CBLN1 CBLN4 CBX8 CCDC102A CCDC200 CCDC34 CCDC68 CCDC71L CCDC73 CCDC85C CCDC88A CCL19 CCL24 CCND3 CCNH CCR10 CCT4 CCT8 CCT8L2 CD180 CD300LF CD34 CD70 CDC27 CDC37 CDC42BPA CDH18 CDH2 CDH9 CDK5RAP1 CDKN1C CDKN2D CDO1 CEBPA CEBPE CEBPZ CELA1 CEP120 CEP131 CEP162 CEP170 CEP19 CEP295NL CFAP276 CFAP410 CFAP418 CFAP70 CFAP92 CHIC2 CHM CHMP1A CHRNA4 CHST6 CHST9 CIB2 CIB3 CIB4 CIBAR2 CILP CIMAP1D CIMIP7 CITED2 CITED4 CIZ1 CKAP4 CKM CLASP2 CLDN6 CLDND1 CLIC5 CLK4 CLNS1A CLOCK CLPB CLTB CLTCL1 CLU CLUH CMBL CMPK2 CNGB3 CNKSR3 CNOT6L CNRIP1 COBL COIL COL22A1 COL4A4 COL5A3 COL9A1 COMP COPA COPS5 COQ5 CORO1C CORO2A COTL1 COX5A CPA6 CPLANE2 CPPED1 CPSF4L CRBN CREB3L2 CREG1 CRHR2 CRISP1 CRK CRLF1 CRNKL1 CSMD3 CSNK1A1 CSNK2A2 CSRP1 CSTF3 CT45A10 CTAGE1 CTCFL CTNND2 CTSB CTSD CTSV CTTNBP2 CUBN CWC22 CXCL12 CXCL2 CXXC1 CYBC1 CYP11B2 CYP1B1 CYP27C1 CYP4F11 CYREN CYS1 DAB2 DACT2 DAP DBP DBR1 DCHS2 DCLK3 DCP1A DCUN1D3 DCUN1D5 DDAH1 DDB1 DDX28 DDX31 DDX59 DEDD DEFA5 DEFB112 DEK DERL1 DEXI DHRS13 DIDO1 DIMT1 DKK3 DLC1 DLG1 DLG2 DLGAP1 DLX2 DMC1 DMD DMRTA2 DMXL2 DNAAF11 DNAAF3 DNAAF9 DNAH5 DNAH7 DNAJA2 DNAJB8 DNAJC30 DNAJC8 DNTTIP2 DOCK10 DOCK4 DOCK6 DPEP3 DPH5 DPH6 DPP9 DPYS DRAM2 DSTYK DTNBP1 DUS3L DUSP15 DUSP26 DYNC1LI1 DYNLT4 E2F1 EBF2 ECE1 ECI2 EDEM2 EDIL3 EEA1 EEF1A1 EEF2KMT EFCAB10 EFHC2 EGR3 EIF2AK1 EIF2AK3 EIF2D EIF3D EIF3E EIF4A3 EIF4E3 ELAPOR2 ELF2 ELF5 ELK4 ELOVL7 EMP2 EN1 ENO1 ENTHD1 ENTPD4 EPB41L3 EPB42 EPG5 EPHA5 EPPK1 EPS15 ERAP1 ERCC1 ERI2 ERI3 ERN2 ERO1A ERO1B ERP44 ERRFI1 ERV3-1 ESX1 ESYT2 ETV3 EVI2A EVI5 EXT1 EYS EZH1 EZH2 EZR F2RL2 FAF1 FAM114A2 FAM120AOS FAM131B FAM131C FAM151A FAM167A FAM178B FAM180A FAM181B FAM186A FAM187B FAM3C FAM3D FAM78A FAM78B FAM86B2 FAM89A FAM9B FANCC FANCL FASTKD1 FASTKD3 FBF1 FBP1 FBXL16 FBXO11 FBXO32 FCAMR FCGR3A FEZ1 FGF12 FGF23 FGFR2 FIGNL1 FIGNL2 FILIP1 FIS1 FIZ1 FKBP14 FKBP1A FKBP8 FLACC1 FLT4 FMN1 FNBP1 FNDC9 FOXO1 FOXP1 FRG2 FRMD4B FRRS1 FRZB FSHR FSTL4 FTH1 FUOM FUT5 FXR2 FXYD2 FYN FZD4 FZD5 GAB2 GABRR1 GADD45GIP1 GADL1 GAL3ST3 GALNT6 GALNT9 GAMT GATM GCC1 GCFC2 GCLC GDF6 GFI1 GFOD1 GFUS GGA2 GGCX GHRH GIGYF1 GIT2 GLO1 GLRX2 GLUL GLYAT GMDS GMFG GMNC GNB1L GNS GOLGA2 GOLGA6L7 GOLGA8B GOLGA8R GOLIM4 GOLM1 GOLPH3 GON4L GPCPD1 GPN3 GPR119 GPR149 GPR179 GPR68 GPR83 GRAMD2A GRAP GRB2 GRIN2A GRIN3A GRIP2 GRM8 GRTP1 GSDME GSG1L GSPT1 GTF3C1 GTPBP2 GTSF1 GUCA1B GYPB GYPE H3-4 H4C14 H4C2 HAGH HAND2 HARS1 HAS2 HBE1 HBS1L HCAR1 HCN1 HDAC5 HDAC7 HDDC2 HDHD3 HEATR1 HECTD3 HECW2 HEMGN HES2 HES5 HESX1 HEY1 HFM1 HIBCH HIGD1A HMGB1 HNRNPF HPD HPGD HPS4 HPS5 HSPA5 HSPA8 HSPB6 HYI HYOU1 ICMT ID3 IDE IDH2 IER5L IFITM3 IFNLR1 IFT46 IFT70A IGF2BP3 IGSF3 IGSF8 IKZF5 IL12RB1 IL18 IL1B IL6ST IL7 IMMP2L IMMT IMP3 IMPDH1 INIP INSL5 INSYN2B INTS7 INTS9 IPCEF1 IQGAP3 IQSEC1 IRF2BP2 ITLN1 ITLN2 ITPKB ITPR2 JAK3 JAKMIP1 JAML JRK JUN KANK2 KARS1 KATNAL1 KCNG3 KCNH1 KCNH2 KCNK12 KCNK5 KCNK9 KCNMB3 KCNV1 KCP KCTD13 KCTD14 KCTD9 KDELR2 KDM2B KDM5A KDM7A KHDC1 KIAA0930 KIAA2013 KIF3C KIF6 KIRREL3 KLF10 KLF12 KLF14 KLHDC4 KLRG2 KMT2C KMT5B KNOP1 KPNA3 KRR1 KRT10 KRT2 KRT77 KRTAP5-11 L1CAM L3MBTL4 LACTBL1 LAMA1 LAMA4 LAMP3 LAMTOR3 LAPTM5 LATS1 LCTL LGALS4 LGI4 LHX5 LHX6 LIFR LIG4 LIMD2 LIN9 LIPT2 LITAF LIX1 LMAN2L LMBR1L LMO2 LMOD1 LMTK3 LOX LOXHD1 LPA LRATD2 LRFN2 LRG1 LRIG3 LRIT1 LRP12 LRP2 LRP2BP LRP8 LRRC10 LRRC32 LRRC37A3 LRRC38 LRRC4 LRRFIP2 LSM4 LSM7 LTAP1 LY6H LYPLA1 LYRM9 LYSMD3 LYST LZTS1 M1AP MAB21L1 MAFA MAGEA10 MAN1A1 MANSC4 MAP1LC3C MAP3K7 MAP4K1 MAP4K3 MAP6 MAP7 MARCHF10 MARCHF11 MATK MB21D2 MBOAT1 MBOAT4 MBOAT7 MBTD1 MBTPS1 MCAM MCC MCF2L2 MCM3 MCM9 MCMBP MCUR1 MDGA1 MDN1 ME1 MED13 MED13L MED16 MED20 MED8 MEF2C MEIKIN MEOX2 METTL16 METTL21A METTL27 METTL5 METTL8 MEX3C MFAP3L MFHAS1 MGAT4A MICAL3 MICALL2 MICU2 MIER3 MKNK2 MMEL1 MMP16 MMP21 MMP7 MMUT MNX1 MOAP1 MOCS2 MON1A MORN3 MPLKIP MPPE1 MRE11 MRFAP1L1 MRGPRE MRGPRG MROH2B MROH5 MRPL14 MRPL2 MRPL55 MRPS10 MRPS18A MRTFA MS4A6A MSRB1 MSS51 MSTN MT1HL1 MTCH1 MTCL2 MTERF1 MTFR2 MTMR12 MTMR2 MTMR6 MTOR MTPN MTRF1 MTSS1 MUC4 MYH2 MYH9 MYL10 MYLK3 MYO18A MYO19 MYO1C MYO1D MZF1 MZT2A NACA2 NAE1 NAF1 NAIF1 NALF1 NAMPT NAP1L1 NAPSA NARS1 NATD1 NBPF4 NBPF9 NCKAP1 NCKAP5 NCOR1 NDC1 NDRG1 NEB NEK1 NEK2 NEK3 NEMF NEMP2 NEUROD1 NFAM1 NFE2 NFYB NHLRC1 NHP2 NIFK NINJ1 NINJ2 NIPAL2 NKX1-2 NLRC4 NLRP12 NMBR NMUR1 NOB1 NOC3L NOL4L NOTCH2 NOTUM NOX3 NPBWR2 NPHP4 NPIPA5 NPPC NPTX1 NR1D1 NR2C1 NR4A2 NR6A1 NRAS NRCAM NRDC NSMAF NUCKS1 NUDT12 NUP133 NUP153 NUP155 NUP43 NUTM2F NXF3 NXNL1 NXPE4 NXPH2 OBP2B OCIAD2 OCM2 ODAD1 OLA1 OLFML2B OPN3 OR10W1 OR11H1 OR11L1 OR2AT4 OR2B2 OR2M7 OR2S2 OR2Y1 OR4A5 OR56A1 OR5AP2 OR5F1 OR6C6 OR7A17 OR8B12 OR9G4 ORC4 OSBPL10 OSBPL1A OSBPL5 OSBPL8 OTOF OTUD7B OTX2 P2RY14 P4HA2 PABPC1 PACC1 PADI2 PAG1 PAIP2B PAK1 PAQR3 PARP12 PARP16 PATL1 PAX4 PAX5 PAX8 PC PCLAF PCLO PCNX2 PCSK1 PCSK4 PDCD1 PDCD10 PDE10A PDE11A PDE4DIP PDRG1 PDS5A PDZD7 PDZD9 PEBP4 PER2 PERP PEX39 PGAP6 PGBD5 PGLYRP3 PGRMC2 PHETA1 PHF19 PHF21A PHF5A PHYKPL PICALM PIEZO1 PIGBOS1 PIGF PIGH PIGM PIGN PIGZ PIH1D1 PIK3C2A PIM2 PIP4P2 PIP5K1C PIP5KL1 PIRT PIWIL3 PJA2 PKD1L2 PKD2L1 PKM PLA2G2C PLAAT2 PLAAT5 PLAGL2 PLAT PLD1 PLEKHA4 PLEKHH3 PLIN3 PLPPR3 PLTP PLVAP PLXNA2 PLXNA4 PMM1 PNMA8B PNPLA8 POC5 PODNL1 POLR1A POLR2E POLR2J2 POLR2L POLR3A POLR3GL PPIAL4A PPIAL4F PPIC PPIL1 PPL PPP1R15B PPP1R35 PPP3R1 PPP4R1 PPP4R3C PRAG1 PRAM1 PRDX3 PRELID2 PREP PREX1 PRF1 PRKACA PRKACG PRKAG2 PRKD1 PRODH PROK2 PROX2 PRPSAP1 PRR14L PRSS12 PRSS33 PRSS57 PRX PRXL2C PSAP PSMB1 PSMD12 PTCHD4 PTGES3L PTHLH PTK2 PTN PTP4A2 PTPN14 PTPN7 PTPRH PTPRN2 PTPRS PTPRT PTRH2 PWWP2A PXN PXT1 PYGM PYY QTMAN R3HDM2 R3HDM4 RAB13 RAB27A RAB34 RAB3GAP2 RAB3IL1 RABEP2 RAC2 RACGAP1 RAD21 RAD52 RAD54B RAG2 RANBP10 RANBP3L RAP1GAP RAPGEF3 RASA3 RASGRP4 RBIS RBL1 RBM18 RBM34 RBM4B RBMX RBP5 RCOR2 RDH16 RDM1 RDX RELL1 RELN REPS1 REV1 RFC2 RFX1 RFX8 RGS17 RHAG RHBDD3 RHBDF1 RHBDL2 RHCE RHEBL1 RHEX RIC3 RICTOR RIMBP3C RINL RIPOR3 RNASEH2C RNF130 RNF157 RNF168 RNF170 RNF186 RNF19A RPAP1 RPGR RPL18 RPL3 RPL39 RPLP0 RPP25 RPRM RPRML RPS14 RPS15A RPS16 RPS19BP1 RPS6KA2 RPTN RRM2B RSBN1 RSL1D1 RSPH14 RSU1 RTN4 RTTN RUBCN RUNX1 RYBP S1PR2 SACK1C SAMD1 SAMD10 SAP130 SAT2 SBNO2 SCARB1 SCGB1D4 SCML4 SCN5A SCN7A SCT SCTR SDE2 SELPLG SEMA3C SEMA3E SEMA6B SEPTIN14 SEPTIN4 SERAC1 SERPINB6 SERTAD3 SESN1 SESN3 SF3B5 SFPQ SFTPB SGCZ SGK1 SGMS1 SGSH SH2D3A SH3GLB2 SH3PXD2B SHARPIN SHOC1 SHPRH SIAH2 SIGLEC10 SIGMAR1 SIRT6 SKA2 SKAP1 SKAP2 SKOR2 SLAMF1 SLAMF6 SLC15A1 SLC15A3 SLC17A2 SLC17A3 SLC18B1 SLC19A1 SLC25A32 SLC25A51 SLC26A3 SLC26A5 SLC26A8 SLC26A9 SLC29A2 SLC2A1 SLC2A13 SLC2A5 SLC30A1 SLC33A1 SLC35B1 SLC36A2 SLC36A4 SLC37A3 SLC38A5 SLC38A8 SLC38A9 SLC43A1 SLC45A3 SLC4A1 SLC6A9 SLC7A11 SLC7A13 SLC7A14 SLC7A5 SLC7A8 SLC8A1 SLC8A2 SLFNL1 SMARCD3 SMG9 SMIM30 SMIM7 SMPD3 SMUG1 SMYD3 SNAI2 SNAI3 SNAP91 SNTA1 SNTB1 SNU13 SNW1 SNX16 SNX20 SORBS1 SOX5 SOX6 SOX7 SP3 SP7 SPATA2L SPATA31A7 SPATA46 SPC25 SPDEF SPI1 SPOCD1 SPRED2 SPRY2 SPRY4 SPTB SRBD1 SRPK2 SRSF2 SRSF4 SSBP3 SSH2 SSRP1 ST3GAL5 ST6GALNAC6 ST7L ST8SIA1 ST8SIA6 STAG1 STAM2 STARD10 STAT5B STAT6 STC1 STC2 STEEP1 STING1 STK17B STK3 STK39 STRBP STRN3 STX10 STX2 STX6 SUGP1 SULT2A1 SUMF1 SUPT3H SUPT4H1 SVBP SYNC SYNE1 SYPL1 SYT15 SYT6 SYT7 SYTL2 TAF12 TAF1D TAF5L TAF6 TAF7 TAFA2 TAL1 TARM1 TBC1D2 TBC1D3C TBC1D5 TBCCD1 TBL1XR1 TBL2 TBX3 TBXT TCAF1 TCEA1 TCF3 TCF4 TCN1 TCP1 TCP11 TDRKH TEC TEFM TEKT5 TENM1 TERF2 TESC TEX14 TEX261 TFB2M TFDP2 TGFB3 THAP5 THEM4 TIFAB TIGD7 TIMM10 TIMM44 TIMM9 TIMP4 TINF2 TK1 TLCD3B TLE2 TLE5 TM4SF20 TM7SF3 TM9SF3 TMC6 TMCO1 TMED10 TMED4 TMEM131 TMEM17 TMEM176B TMEM185B TMEM200B TMEM209 TMEM217 TMEM231 TMEM242 TMEM259 TMEM41B TMEM44 TMEM60 TMEM64 TMEM68 TMEM71 TMEM74 TMIGD1 TMIGD2 TMPRSS13 TMPRSS3 TMPRSS5 TNFRSF10A TNFRSF18 TNFRSF1A TNFRSF21 TNFRSF9 TNFSF14 TNFSF4 TNIP1 TNIP2 TNK2 TNPO3 TNRC18 TNS4 TOB1 TOMM5 TOP3B TOPBP1 TOR1AIP2 TOX TP53BP2 TPD52 TPK1 TRA2B TRABD2A TRABD2B TRADD TRAP1 TRAPPC9 TRERF1 TRIM14 TRIM35 TRIM7 TRMO TRMT112 TRPA1 TRPC4 TRPM5 TRPS1 TRPV4 TSC1 TSPAN5 TSPYL6 TTC33 TTI1 TTLL12 TUBA4A TUBB2B TUBB4A TUBGCP3 TULP1 TXNDC12 TXNDC5 TXNL1 TXNRD3 UBAC1 UBE2H UBE2L6 UBE2V1 UBE2W UBL7 UBQLN4 UBR5 UBTD2 UBTF UBXN7 UCP3 ULBP3 UNC13A UPF2 UQCRFS1 USP28 USP32 USP36 USP48 USP6NL USP7 UTP6 UTS2B UXT VAMP2 VAV3 VCPIP1 VDAC1 VIRMA VPS13C VPS37B VSTM5 WASF1 WASF2 WASHC5 WDR26 WDR53 WDR59 WDR73 WDR74 WDR87 WDR91 WNT11 WNT3 WNT4 XKR6 XPO5 XRCC3 XRRA1 XXYLT1 YBX3 YES1 YIPF2 YIPF5 YOD1 YPEL1 YWHAZ ZBTB17 ZBTB26 ZBTB41 ZBTB46 ZC3H11D ZC3H3 ZC3HAV1 ZC3HAV1L ZC3HC1 ZCCHC14 ZCCHC8 ZCRB1 ZDHHC12 ZDHHC24 ZDHHC3 ZDHHC7 ZEB2 ZFAND1 ZFAND5 ZFAT ZFP36L2 ZFP64 ZFR2 ZFTRAF1 ZFYVE26 ZHX1 ZKSCAN4 ZMYND8 ZNF117 ZNF148 ZNF184 ZNF229 ZNF251 ZNF280D ZNF318 ZNF319 ZNF33B ZNF366 ZNF385A ZNF41 ZNF423 ZNF521 ZNF541 ZNF611 ZNF648 ZNF669 ZNF680 ZNF683 ZNF688 ZNF692 ZNF697 ZNF706 ZNF747 ZNF77 ZNF782 ZNF784 ZNF787 ZNF792 ZNF852 ZNF888 ZNFX1 ZNG1E ZP2 ZSWIM2 ZXDA ZZEF1
Column: 11658_2022_358_MOESM7_ESM.xlsx-K562-BP1-Symbol_1

Paper: PMC9327205
